Gene lists read by software from the paper's tables and supplementary files (Rummagene). Names were converted to human gene symbols, whatever the organism studied; row order is not kept.

Genes (24): CCL2 CCL3 CCL4 CCL5 CXCL1 CXCL10 CXCL2 CXCL5 CXCL9 EGF FGF2 HGF IL10 IL13 IL15 IL17A IL2 IL3 IL5 IL6 IL7 IL9 LIF VEGFA
Column: 41556_2024_1543_MOESM3_ESM.xlsx-Table_S2-Unnamed_1

Genes (5): ARHGEF15 C5 C7 MAB21L3 SEMA4D
Column: 41556_2024_1543_MOESM5_ESM.xlsx-Fig_4c-Unnamed_6

Paper: PMC11628396
